Paper: PMC12714872
Source: Rummagene, which extracts columns of genes from supplementary tables. Genes are given as human symbols even where the study used another organism, and not in the table's order.

Column: Data_Sheet_1.docx-1-Code
Genes (6): C5, C2, C7, C6, C4A, C3
